Paper: PMC3984380
Source: Rummagene, which extracts columns of genes from supplementary tables. Genes are given as human symbols even where the study used another organism, and not in the table's order.

Column: v1.xml-Table_2-Gene
Genes (7): ADH1A, ADH1B, ADH1C, ADH4, ADH5, ADH6, ADH7
